Gene lists read by software from the paper's tables and supplementary files (Rummagene). Names were converted to human gene symbols, whatever the organism studied; row order is not kept.

Genes (9): TRB, PTH, FLT1, RALA, MCAT, MATN1, STIM1, SDS, SLC10A4
Column: JAT-41-1200.nxml--Test_chemical
Caption: water samples. The analytical method and LOQ in each study are summarized in Table **3**  Methods and LOQs for test solution analysis in FSTRAsE2EE2CMPPTHTAMRALMTDHTTRBFLTVCZKCZPCLP4LNGSDS

Paper: PMC8359193
